Paper: PMC3876926
Source: Rummagene, which extracts columns of genes from supplementary tables. Genes are given as human symbols even where the study used another organism, and not in the table's order.

Column: NIHMS491411-supplement-1.pdf-5-Unnamed_2
Caption: aldosterone levels despite suppressed plasma renin activity (PRA) and a pathologic diagnosis of APA (**Supplementary Table 1**)
Genes (5): METTL25, ATP6V1C2, ABCC5, CACNA1D, TRPM6

Column: NIHMS491411-supplement-1.pdf-6-Gene
Caption: aldosterone levels despite suppressed plasma renin activity (PRA) and a pathologic diagnosis of APA (**Supplementary Table 1**)
Genes (26): CACNA2D1, CACNA1B, CACNA2D2, CACNA1E, CACNA1D, CACNG3, CACNA1G, CACNB3, CACNA2D4, CACNA1S, CACNG8, CACNB4, CACNG5, CACNG4, CACNA1C, CACNB1, CACNG1, CACNG2, CACNG7, CACNA1F, CACNG6, CACNA1I, CACNA1H, CACNB2, CACNA1A, CACNA2D3
